Paper: PMC9095731 (part 2 of 3)
Source: Rummagene, which extracts columns of genes from supplementary tables. Genes are given as human symbols even where the study used another organism, and not in the table's order.

Column: LSA-2022-01405_Supplementary_Data_1.xlsx-HC_vs_ART-ID
Genes (938): NPIPB5, CDC6, PNISR, RAF1, EDN1, FBXO7, RNASEK, SCIMP, ZNF212, KHDRBS1, HAMP, POLR3F, SDHA, CA1, SHANK3, VPS33B, CIRSR, MYL5, TOP6BL, CPSF2, ABRAXAS1, PLPBP, FIRRM, RNF43, MARS1, CMTR1, FEZ2, LY6G5B, FMNL3, LIPN, MATN1, MDK, LAT, TRIM26, JPT2, DDIAS, ACADM, PTPRS, RARS1, RFLNB, AK2, IL20RB, MRPL3, DTWD2, ORC6, CBX1, SNRPD3, TLR4, ITGA10, DPH1, ZBTB6, SFXN3, HNRNPLL, NKAP, LZTFL1, SMIM19, GOLGA5, SNAI3, DCAF8, RAP1A, SLC25A24, ELP4, ZNF354A, NLRP1, CLCF1, TSLIG3B, MZF1, USP7, GID4, HBA1, DENND4B, AP3S2, TMEM40, CACNA2D3, TRPC4AP, DHRS1, CASP7, PML, SPAG17, ACTR3, ATAD3C, HBA2, DHPS, C18orf21, AP4B1, CRLF3, BCL2L13, TBP, TMEM38B, TRPC1, ARMC1, KHDC1, MARK2, HDAC6, MRPS10, LUC7L3, UBLCP1, PRPF8, TES, CD59, NBR1, PRKG2, COL10A1, CTSO, MAGT1, UBE2H, NEK7, PRSS53, SLC35A5, MRPS28, CABP5, NSL1, PAQR6, RPP21, AIDA, TEPSIN, VAMP4, NTAN1, AP1G2, APOOL, RIMBP2, YPEL3, PCYT1A, LINGO4, TMEM132A, API5, MKKS, TFIP11, UFSP2, AUP1, RFK, RRP12, CLEC4A, EZH2, OGFRL1, SUPT5H, FCHSD1, PTPRN2, METAP2, DHX8, TRIM13, CDKN2A, SRBD1, SNX6, TRMU, CHD8, NOMO3, SAPCD1, FAABTP, MRPL30, CDYL2, HSDL2, SAMD4A, CCDC122, RINL, KIF22, TRIM3, SLC61A1, COA5, TXNRD1, LEMD2, NUP85, PNRC1, TAGAP, CDH6, CIMAP3, CFAP57, WDR45, LIN54, EIF2B5, ANKRD40CL, TMEM158, COX10, SDHD, SEC22B, HS2ST1, CCDC126, SPNS1, MMAA, TMEM138, RAB5IF, CDK11B, HIPK4, QRICH1, CCDC17, SMIM2, CDKN2D, USP53, OCIAD1, NMNAT1, DCAF17, TMEM60, DDX24, RALBP1, L2HGDH, ZNF227, AUH, PTCRA, ZNF41, ECHDC1, ERMN, C8orf76, CDK5RAP3, PET100, CCNE1, TIMCC, WHAMM, TRIQK, KIFC2, LAYN, PPRC1, IL12A, JKAMP, DPH6, KPNA4, FN1, RALA, ZKSCAN7, OXA1L, CRY2, SLCO4A1, TSNAX, OR4D6, TMEM209, AP3M2, GOLPH3L, GABBR1, AKAP7, IL4R, PKD1L3, RGS7, RNF103, CHRAC1, NLRC5, PARP6, C1QA, DIDO1, BLOC1S1, ZNRF3, DDX39A, UNC5CL, CASP8, SLC17A9, CCN2, CCDC112, SEC31B, RNF112, SNX4, ZNF654, SEC23A, GDI2, RCC2, STX1A, NECAP1, EXOG, DCK, CNN1, ZNF677, GMPR, RPRD1B, TTC17, RRAS, DLEU7, TCAIM, PCDH12, SNAPC3, LYPLA1, ABCF1, LRRC8D, KBTBD11, DEGS1, CDK16, FZD6, ZNF706, SF3B2, DTD2, DNAJC2, KRABD4, MT2A, RAB34, GPRC5D, OSBPL11, MCM7, APPBP2, ATF1, MALSU1, ALAS2, SLC35B1, TMEM192, CMKLR1, WBP1, KLF10, PTGER4, MISP3, ANKH, SLC30A5, FLI1, DDX5, CREBL2, RAB5C, GSDMB, PGAM5, CYB5B, FAF2, REEP4, IL6R, RNASE1, KNTC1, CPT1B, PTPN9, NOD1, UPP1, HS3ST3B1, TIFAB, HDAC10, MYBPC3, PCSK7, RBBP9, DNPEP, OASL, LENG8, E2F1, BTF3L4, HIPK3, GEMIN5, CD302, TACO1, PRKCI, ST6GALNAC3, STK26, MYO19, MARCHF7, GALNT6, STARD5, ZMIZ2, STARD3NL, TMPO, NEK4, MAP1S, CCDC90B, ASB6, MINK1, PROM1, FGGY, SLC6A8, RPRD2, COPRS, CTSG, KHDC4, TRIM22, MYB, PAN2, GTPBP1, PIF1, ZFAND1, NDUFAF5, GPR160, HACD2, ARFIP1, GMNN, ERLIN1, DTWD1, PDGFRA, PGM2, SERINC3, SLAIN2, ATF6, MRPL16, KYAT3, RECQL, POLR3H, PARP9, RPL36A, DCAF1, TMEM182, SEC24C, PNN, SIRT7, RUFY4, DEDD, TMEM254, HSF4, TMEM128, SRD5A3, DHX38, DTX3, GMCL1, PLCXD1, PPP2CB, SIRT3, NXT2, HBB, NFKBID, PTGIR, ASAH2, GOLPH3, THEM5, SNIP1, RIOX2, REC8, DCUN1D2, METTL3, RPE, ZNF90, PPP3CB, UNC119, UBA3, ZBTB43, LZTR1, SIPA1L1, PPARGC1A, LYG1, MRPL38, CWF19L1, MED1, H2BC8, SPATA22, ARPC5, MYO18B, RABGGTB, SGSM3, ATOX1, FBXO44, RAB24, SUMO2, ILKAP, TMOD3, KRTCAP2, PNPLA7, CSNK1E, TENT4A, ADGRE3, MED25, WDR41, CMTM1, CRIP3, ACSF2, ISCU, RPL26, ESF1, AAR2, BPNT1, SRP9, DDX56, DFFA, VAMP1, SERBP1, ATAT1, GAPT, MICAL1, EIF2B4, SMOX, STXBP3, TMCO1, TFCP2, GNAS, ECHDC2, ANKLE2, BRI3BP, SNX7, BICD2, SMARCD1, MIS18A, NOL12, TOB2, KIF16B, MNDA, LMBRD2, WWC2, IST1, GUCD1, ZNF839, RCCD1, TMBIM4, CHD5, GBF1, RSKR, CNIH1, ADSS2, CPOX, ERI2, CENPQ, ZNF25, GRIPAP1, EID1, UFD1, PALLD, USP11, CNIH2, RPAIN, POT1, RGS13, GPATCH11, ELMO2, UEVLD, PSMD7, MT1E, FAM174A, ELK3, IFIT1B, GTPBP10, AGPAT4, KLHL14, OPA3, FGL2, TMEM39A, SLC39A8, ITGA7, RHOT1, METTL6, ERCC8, SUCLA2, VPS4A, TMEM184C, ABITRAM, HYI, ZNF580, HHEX, UBE2V2, SRSF4, NPAT, WDR19, ME2, BACC1, CD2BP2, TCEA1, DDX39B, PABPN1, VPS11, PIP4P1, JCHAIN, TBCCD1, AHSP, KRCC1, USP30, OXSR1, GPAT3, SAMTOR, GPN3, CERS5, NAA40, CCL2, OLFM2, SMIM30, SOX15, ZNF197, ZNF579, PPOX, EWSR1, MCMBP, EVI2A, SORD, LCN2, ERGIC2, LMBR1L, SUZ12, GBE1, CHKB, NLRC4, ZBP1, PDE1B, SLC25A46, RAE1, UBR2, STRIP1, DNM1, UBE2G2, OSTM1, RPAP3, ABCB7, EXOC5, VPS37A, OGT, TTC39A, LRP12, CRACDL, COG1, MATCAP1, MTCH1, NDUFB5, SEPTIN10, SHC2, NXF1, RSPH3, LRPPRC, STK35, NAB2, FAM241A, ELAVL1, HLA-B, BUD23, CPLANE2, MCM3AP, MED6, SDR39U1, HEATR6, NRBP1, FHOD1, DDB2, GLDC, FPR3, SPAG5, RNF13, ZKSCAN3, TNFRSF17, TOMM40L, TAF11, DLC1, PKP4, GIPR, TGFA, C6orf132, APOM, MOV10, EPRS1, NDUFB8, IFT27, TECPR2, ULK1, ETFDH, USF1, IKBIP, CENATAC, ZNF665, EZH1, PIGN, PRPF18, CASP8AP2, NME4, EMILIN1, IRGQ, LAIR1, ZCCHC24, C1QB, CDK5RAP1, AP1AR, AFTPH, QNG1, ZNF543, CCDC24, HROB, HARS2, CAT, HMGXB3, RNF10, SERINC4, CES4A, ITGAD, LIN52, TXNDC11, RPA2, M6PR, EPC2, BRPF1, POLR1C, SAR1A, SLC4A1, NLN, ZMPSTE24, CDH4, SPAST, CYTH1, SIGLEC1, C6orf136, PREPL, NELFCD, MZB1, TOMM5, NID2, IL2, KCNMB3, CRTC2, PRPF3, ZNF143, CYSLTR1, BBS7, UBA7, PTDSS1, NUDT9, ALDH6A1, EPSTI1, CPNE3, PI4K2A, HBM, AP1G1, NCEH1, CAAP1, B4GALT4, NPIPA1, PCIF1, ABCB10, RFT1, FCF1, TIGD7, RAB10, FSAF1, CALCOCO1, RPS6KA3, TARDBP, PLCB1, PSMB4, SLC39A6, KHNYN, GDI1, SF1, IPO7, DSG2, RNF2, RASSF3, POFUT1, SPTSSA, PLA2G7, ZC3H4, TNFAIP8, COBL, GLB1L3, TRIM11, INTS6L, SCLY, SEC24A, RNF152, SH2B2, MEAF6, BRD7, PPP4R3B, MCOLN2, TRIP11, RNASET2, GON7, B4GALT3, AKAP8, TXNDC5, NEFL, MPZL2, EEA1, HGD, DYNC1I2, ABHD16A, FFAR1, LPAR2, ZHX1-C8orf76, GTPBP8, SMN1, XPNPEP1, NPIPB4, POLR3E, KCNE3, CANX, TRIM25, CD200R1, TMEM62, CRYGS, KCP, PTCD3, IFITM3, NBEAL2, INTS12, TMEM140, KLHL8, LACTB2, ADGRG7, MTA2, DMAP1, EGLN1, RDH5, TCP1, ERLN, COMMD8, THUMPD2, NFYB, VEZT, HPS5, MYCL, TTLL3, STAM2, IFI44, CFAP45, ADGRF3, PDCD10, SUGP2, VBP1, TNFAIP6, SAP30BP, ICE2, ADM, HSH2D, BRD9, FREY1, ARL6IP6, C20orf96, CCDC93, COX11, SPIN1, CSNK1D, ADCY4, SLC25A37, ZBTB4, RTBDN, L3MBTL1, GIMAP1, MARK3, SLC36A4, TMEM200A, SMIM14, ZDHHC2, C5orf22, LIPA, CCNG1, RELT, TTC5, TMEM65, HECTD3, SULT1B1, SCAMP1, IQSEC1, CXCR2, PATL2, ARFGAP2, ASIP, SENP8, WASHC5, HLA-DMA, TMA16, TM7SF3, CLEC4C, FAM209A, APAF1, TNFRSF12A, PRPS2, ZMYND8, PARP12, IRF2, ERI1, ANKFY1, NUDCD1, NDUFA13, ACTR3B, LYRM7, CCDC152, RB1, ABCF3, PSMA3, RNF175, KEL, CSAD, FAM20A, RBM5, ATRX, CHMP3, CYYR1, ARPC5L, GGA3, LARS1, DCPH1, ZNF146, LONRF1, PLA2G15, GFM1, ACTR2, GTF3C2, CCAR1, POLD3, PARG, DENR, GBP2, TTC32, NOP16, ANKHD1-EIF4EBP3, ETFRF1, ASXL1, C21orf91, NDUFS3, ALKBH6, STIMATE-MUSTN1, OSTF1, TIPRL, EIF2AK3, CAB39, ANAPC5, LMBRD1, UGDH, PSMD6, NFATC2IP, CENPA, SLC25A28, RMC1, GTPBP4, ZW10, DLAT, GSKIP, ZMYM1, RAB33B, VPS52, COQ10A, MRPL9, ELMOD3, CCDC91, H1-2, SELENBP1, IMPACT, LTV1, EXOSC10, ZNFX1, GTF2H3, TRIM21, IRF9, RNF31, RNF41, SMIM43, SERPING1, MAP3K13, NT5M, CHD4, AHCYL1, SMURF1, SUCLG2, SNRPA1, ACRBP, DLST, RELA, WDFY2, SLC25A40, TMEM53, TFCP2L1, LPIN2, ERCC3, LRIF1, CIMAP1B, E2F2, XRCC5, ZNF260, TNS1, SKIC2, GPR157, ZNF169, TMX1, ADPGK, GTPBP2

Column: LSA-2022-01405_Supplementary_Data_1.xlsx-HC_vs_ART-GeneName
Genes (937): CCDC90B, ERMN, EPSTI1, BUD23, OXSR1, STXBP3, PAN2, NLRC4, PPP3CB, TXNRD1, BRD9, FPR3, KRTCAP2, DDB2, ZNF665, PPP2CB, SNX7, CPT1B, DPH1, SF1, MRPL16, WBP1, RNF31, COL10A1, MYCL, OSTF1, IKBIP, THEM5, AP4B1, ACTR3B, C5orf22, ATF6, ERI1, POLR3F, DTX3, PRPS2, BBS7, RPS6KA3, TRIM22, SUGP2, GRIPAP1, CHD4, PML, SNRPA1, NDUFB8, TNFAIP8, USP7, OPA3, WDR19, GBF1, TRIM25, MTCH1, HBB, APOOL, CYSLTR1, TTC17, ZBTB43, PPOX, FAM174A, HS3ST3B1, TBP, GPRC5D, TRIM13, HARS2, RPRD1B, DDX5, RAB5IF, CANX, OLFM2, PGM2, MT1E, RPRD2, CSNK1E, WHAMM, CDK16, SKIC2, TNS1, STK35, NTAN1, MARK3, PPARGC1A, ANKHD1-EIF4EBP3, PLA2G15, TACO1, C1QB, PRKCI, TMEM140, SMARCD1, RUFY4, WWC2, PSMB4, NKAP, MISP3, SCLY, NPIPB5, DTD2, ERLIN1, LIN52, SNX4, ICE2, RNF2, ETFRF1, CPSF2, TRIM26, GPATCH11, RFK, CMKLR1, ERCC8, TMEM192, SPNS1, TGFA, RAE1, REEP4, ERLN, TMEM138, TSLIG3B, MRPS10, SMN1, RNASE1, CLEC4C, ACTR2, LMBRD2, TRIQK, COX11, DLAT, PTPRN2, TMEM184C, SLC6A8, CCDC91, QRICH1, EPRS1, GIPR, ANKLE2, GMPR, SAP30BP, POFUT1, LUC7L3, TMEM128, PNISR, AAR2, SUCLG2, HBA1, TMEM182, PTCRA, MIS18A, SLC25A24, PTGIR, MRPL9, SLCO4A1, LRRC8D, API5, ORC6, MOV10, SCAMP1, MT-CO1, TECPR2, ABHD16A, AKAP8, SEC31B, RAB33B, EIF2B4, HLA-DMA, RNF41, USP53, TMEM53, RNF13, SAR1A, PIF1, MYL5, SENP8, PALLD, GOLPH3, COA5, SMIM43, SULT1B1, ZMYND8, PKP4, ABCB7, ZNF41, TRIM3, APAF1, MCMBP, PCSK7, STX1A, BRD7, CPLANE2, SUZ12, JCHAIN, RECQL, ZKSCAN3, CRIP3, RINL, ILKAP, C18orf21, SCIMP, SDR39U1, GTF3C2, C20orf96, TBCCD1, EDN1, EID1, IRF9, NLRC5, SHANK3, ATAD3C, SLC25A46, LRPPRC, GSKIP, LIPN, PRKG2, GIMAP1, AUH, CPOX, NXT2, KIF22, IFIT1B, RAB5C, MARK2, ZMPSTE24, MYB, TOMM5, SAMD4A, METTL3, EPC2, PTGER4, TMEM39A, HYI, VPS37A, MYBPC3, TMEM158, EEA1, TAGAP, USP11, PLCXD1, BTF3L4, TMEM200A, SPATA22, CHMP3, EWSR1, TSNAX, HSF4, ERGIC2, ARMC1, ELMO2, SLC25A28, BCL2L13, LACTB2, HROB, MZF1, PSMD7, VAMP4, IFITM3, RELA, MEAF6, CES4A, GTPBP8, PDE1B, SLC17A9, UBE2G2, ZW10, BLOC1S1, CCL2, AUP1, DDX39B, SERINC3, PNRC1, RSPH3, GTPBP4, ZNF146, POLR3E, SLC39A6, SDHA, GMNN, SELENBP1, DIDO1, KIFC2, GDI2, FMNL3, VAMP1, FAM20A, PIGN, PTDSS1, B4GALT4, CASP8AP2, LY6G5B, SPAG17, PATL2, IMPACT, ATOX1, UBLCP1, ZNF25, RTBDN, CDK5RAP3, DHX8, ELK3, CHD5, ZNF227, GDI1, SMIM2, FGL2, KRCC1, AP3S2, STARD5, TIGD7, SDHD, SAMTOR, ANKRD40CL, DNM1, SEC24C, ZNF169, AIDA, TM7SF3, TRIM11, NRBP1, KHDC4, NCEH1, RPA2, SIPA1L1, PRPF3, UNC119, CCDC152, NFATC2IP, CERS5, DCAF1, VBP1, SPIN1, E2F2, SRSF4, RFT1, SLC35A5, PTCD3, RNASEK, MCM3AP, TFCP2L1, RGS7, ASIP, CDC6, HIPK4, CABP5, ABITRAM, DLC1, TRPC4AP, MRPS28, LCN2, LONRF1, PSMD6, LRIF1, ZNF260, OGT, ASXL1, RAP1A, CCDC24, CHD8, ERCC3, CD302, TFCP2, VPS52, PPP4R3B, FAM209A, BPNT1, NOD1, BRPF1, ZMYM1, HAMP, ADGRE3, RPL26, EIF2AK3, RPAIN, E2F1, ZCCHC24, HS2ST1, SMIM30, NDUFA13, NBR1, GFM1, TLR4, IPO7, MED1, UNC5CL, LAIR1, C21orf91, HNRNPLL, ADGRG7, ZMIZ2, TMEM65, CMTM1, STAM2, PAQR6, SLC25A40, VPS11, ANKFY1, USF1, NEK7, MYO18B, DPH6, TIMCC, HLA-B, CXCR2, POLD3, CSNK1D, CD59, OSBPL11, JKAMP, ZNF579, VEZT, LPAR2, NPAT, RFLNB, HHEX, AK2, RPL36A, HSDL2, FZD6, LENG8, DFFA, C8orf76, TEPSIN, CBX1, GPAT3, LIPA, TOB2, GID4, PDCD10, KCNMB3, CDH4, CALCOCO1, NUP85, LMBRD1, ZFAND1, RNF43, DMAP1, AFTPH, EGLN1, EXOC5, DYNC1I2, CHRAC1, HDAC6, LMBR1L, GBP2, KYAT3, OSTM1, ADCY4, ANAPC5, KHDC1, DEDD, FGGY, DCAF17, TOP6BL, CNIH1, HECTD3, DHRS1, PSMA3, CDYL2, STK26, NLRP1, KLHL14, TRIP11, GMCL1, RGS13, ANKH, LEMD2, DCUN1D2, UBA3, IL20RB, SPTSSA, RELT, IRF2, ULK1, SERBP1, CIMAP1B, CYB5B, SEC24A, NDUFB5, ADPGK, HBM, WDR45, GTPBP10, RPP21, PRPF8, ITGA10, DENR, GGA3, UPP1, DDIAS, DDX24, CDKN2A, CNIH2, RAB24, TXNDC11, KHDRBS1, PREPL, LARS1, CCDC126, ZHX1-C8orf76, FBXO7, DTWD1, UFD1, LZTFL1, EMILIN1, ARL6IP6, NID2, SHC2, SNX6, UBE2H, OXA1L, PARP6, COPRS, SLC35B1, CCDC93, ASAH2, SERINC4, ATRX, MMAA, RBBP9, KLHL8, GTPBP1, LRP12, SLAIN2, CYTH1, HGD, DCPH1, ASB6, FEZ2, TIFAB, TNFRSF12A, COBL, ALDH6A1, DSG2, GOLGA5, DLEU7, STRIP1, CCNG1, RNF152, ACADM, KLF10, NUDT9, TTC32, ZNF654, DTWD2, TMOD3, SERPING1, WASHC5, GABBR1, RHOT1, CLEC4A, CA1, SFXN3, CLCF1, MINK1, ZBTB4, TXNDC5, RIMBP2, CCAR1, CRTC2, ATF1, AHSP, ITGA7, PTPN9, SLC39A8, ME2, PRPF18, CACNA2D3, RAF1, HMGXB3, TOMM40L, ARFGAP2, RPE, NDUFAF5, LAT, POLR1C, KCNE3, DCK, MKKS, HDAC10, OGFRL1, RNF103, PI4K2A, OR4D6, HEATR6, GEMIN5, GTF2H3, NSL1, RNF10, FREY1, MCOLN2, MALSU1, SRP9, MTA2, ABCB10, SIGLEC1, SNAI3, SLC30A5, CMTR1, ARPC5L, LYPLA1, PCDH12, NT5M, MED25, TNFRSF17, DHX38, ARPC5, CD2BP2, NELFCD, QNG1, AP1AR, METAP2, TMCO1, ZNF197, LINGO4, C6orf136, MRPL30, ESF1, BACC1, LYRM7, H1-2, HBA2, CSAD, PARP9, AGPAT4, CENATAC, CCDC17, ZNRF3, WDR41, AKAP7, NPIPB4, LIN54, JPT2, NME4, CASP8, SRD5A3, CYYR1, MAP3K13, SIRT7, SMURF1, PLA2G7, KHNYN, ITGAD, CWF19L1, EZH2, KBTBD11, NOL12, GBE1, NDUFS3, LTV1, TNFAIP6, NFYB, IFT27, CIMAP3, UGDH, ELP4, EVI2A, BRI3BP, ETFDH, SLC25A37, MT-CO3, UBA7, EXOSC10, DDX56, PDGFRA, HACD2, STARD3NL, SMIM14, THUMPD2, SNRPD3, GPR157, GTPBP2, NEK4, NLN, GAPT, TTC5, ZBTB6, DEGS1, IL2, CTSG, SMOX, EIF2B5, NPIPA1, CDK11B, MATN1, UEVLD, LPIN2, CCNE1, KRABD4, RALBP1, COX10, DLST, CCDC122, TTLL3, CPNE3, ZNF580, GLB1L3, TCAIM, ZNF354A, TIPRL, SPAG5, RAB34, CHKB, TTC39A, UFSP2, REC8, XRCC5, YPEL3, HSH2D, SNIP1, STIMATE-MUSTN1, NAB2, L2HGDH, CIRSR, TRMU, VPS33B, CRACDL, KEL, FAABTP, GPR160, AP1G2, ACSF2, HPS5, NUDCD1, RRP12, NMNAT1, C1QA, RNF112, SPAST, SUMO2, CDK5RAP1, SORD, MAGT1, ALKBH6, LAYN, SGSM3, OASL, POT1, CD200R1, ABRAXAS1, ZNF543, KIF16B, RPAP3, ZNF677, DDX39A, TMBIM4, CTSO, CENPA, CENPQ, GALNT6, PROM1, GSDMB, DENND4B, TMEM254, C6orf132, ACTR3, DNPEP, RRAS, NPEPL1, MRPL3, KCP, RNASET2, SEPTIN10, DNAJC2, LYG1, SOX15, MED6, RMC1, ECHDC2, AP1G1, COQ10A, FAF2, MPZL2, TMPO, ELMOD3, SF3B2, ABCF3, SLC36A4, CDKN2D, ALAS2, SH2B2, CFAP57, TARDBP, ADM, CFAP45, PIP4P1, NECAP1, FBXO44, UBE2V2, PCYT1A, ZNF839, LZTR1, ERI2, ATAT1, TAF11, SEC23A, INTS6L, RSKR, GLDC, CCDC112, MATCAP1, ZNFX1, TCP1, SRBD1, MRPL38, WDFY2, PABPN1, RARS1, SUPT5H, ADSS2, COMMD8, ZNF90, PCIF1, IL6R, GNAS, ZNF212, CAT, EZH1, IRGQ, TMA16, MARCHF7, TFIP11, MCM7, TCEA1, RAB10, ADGRF3, CASP7, INTS12, PNN, FCHSD1, ARFIP1, GUCD1, PPRC1, ECHDC1, GON7, COG1, IL4R, CRYGS, NAA40, KPNA4, TMEM62, SLC61A1, IST1, PKD1L3, RIOX2, POLR3H, MNDA, RASSF3, HIPK3, TMEM132A, BICD2, SEC22B, ZNF706, SIRT3, TRPC1, PARP12, EXOG, TMX1, IQSEC1, CDH6, ELAVL1, FCF1, PTPRS, CRLF3, VPS4A, UBR2, ZDHHC2, RDH5, RALA, KNTC1, SNAPC3, TES, TMEM40, IL12A, AP3M2, RABGGTB, IFI44, GOLPH3L, M6PR, ZBP1, ACRBP, SMIM19, PLPBP, FIRRM, CCN2, NOMO3, CNN1, GPN3, PRSS53, SUCLA2, USP30, RCC2, RB1, OCIAD1, FFAR1, NEFL, FLI1, SLC4A1, FSAF1, NOP16, XPNPEP1, FHOD1, AHCYL1, RCCD1, NXF1, TRIM21, CAAP1, MZB1, APOM, SAPCD1, RBM5, CREBL2, ABCF1, RNF175, CRY2, TENT4A, PARG, TMEM60, MT2A, PGAM5, TMEM38B, PLCB1, MDK, ZNF143, DHPS, PET100, DCAF8, ISCU, METTL6, CAB39, PNPLA7, FN1, MYO19, TMEM209, B4GALT3, L3MBTL1, MICAL1, ZKSCAN7, NBEAL2, MAP1S, APPBP2, FAM241A, ST6GALNAC3

Column: LSA-2022-01405_Supplementary_Data_1.xlsx-VP_vs_ART-ID
Genes (385): AIFM3, PCNX1, TMEM115, GEMIN7, LIN7C, ZNF653, KCTD17, MRPL54, PRPF40A, TMEM120A, PGP, KIF18B, TSPO, PHETA1, RBM42, CIMAP1B, COX8A, FAM234A, MCRS1, ISG15, DLK2, MT2A, PUF60, IFITM2, PDCD1, CSDE1, NELFB, MTG2, PLXNB2, VPS54, PKMYT1, CYC1, B4GALT2, ANAPC11, RPL17, CENPM, SSNA1, FAM89B, LY6E, ETFB, ISOC2, CCDC24, EBNA1BP2, TRMT112, SLC26A6, ASL, CSK, CALHM2, UQCC4, COMT, GPKOW, TNFRSF8, SLC35C1, GHDC, MAF1, SLC1A5, ZSWIM8, TEX264, ADORA2A, TEDC1, SDF4, ICAM4, SERF1A, FARSA, BRAF, PUSL1, UQCC3, SLC33A2, PPP1CA, CORO1A, BATF, DCAF15, ARRDC1, DAG1, R3HDM1, ZBTB42, ATP5F1D, MRPS11, STK32C, C11orf24, NOL12, EHD1, RENBP, USP47, PSMB9, AP5Z1, MDM4, THEM6, SLC2A6, REEP4, DNALI1, NDUFB7, SF3B1, PYCARD, PNPLA6, PARD6A, SCYL2, ELOB, COPE, SPHK1, CBX8, WDR13, SLC35B2, LYL1, ADAM8, CCM2, NUDT22, MVP, NAGPA, AGPAT2, SH2D3C, KIAA2013, PPCDC, ZNF593, SREK1, COMTD1, TSSC4, H1-10, CHLSN, RPL26L1, PDS5A, CNPPD1, SELPLG, SEMA6B, SIGLEC1, JPT1, DCXR, PRADC1, RTL8C, AGO3, MCRIP1, NME3, ZFAND4, TWF2, YY1, LONP2, PDLIM2, SLC25A25, DDAH2, ADCK2, RGS19, ALDH4A1, NCDN, CYTH4, ZDHHC12, PPP1R12C, KTN1, PPP1R2, R3HDM2, LSM2, NTHL1, ZMAT5, RNF20, RBM25, TP73, PFKL, ITGAX, ASPSCR1, HLA-F, UQCR11, CYBC1, ZMYM2, ZNF787, TOR2A, SLC38A10, ROMO1, RNH1, TCEA1, ARNT2, ESRRA, HNRNPA1, MAPK12, TECR, EMP3, ACKR1, CHMP1A, MPST, SYNGR2, S1PR4, GRK6, LMTK1, GSTP1, DLG1, TFEB, KIAA1143, CNOT6L, RNF187, PSEN2, EVA1B, NR4A1, ECH1, SHISA5, BST2, TADA3, MED14, DUSP23, CCDC22, WDR26, FRMD8, BORCS6, POLR1G, SNRNP25, B3GALT4, CTDSP1, DYRK1B, PFKP, POR, PLK1, PTPN6, FAM76B, IRF7, BAD, CYB561D2, RFX1, DRAP1, PAOX, UNC93B1, ZNF451, PEX16, CHCHD10, RTL8A, CD79B, EIF4EBP1, TUBG1, TCP1, SDF2L1, SDHAF2, TNFSF12, KEAP1, ICAM2, ATF6B, RPP25L, SPATA2L, BANF1, NAA38, PYCR3, HDAC5, TPGS1, SPSB1, SLC52A2, PRKAR2A, TOPBP1, CCNG1, BBC3, CMPK1, SSBP4, AMACR, SRSF6, SLC2A8, SCAMP2, NUP62, HRAS, DYNC2I2, MT1X, FASTKD2, RAC2, LMAN2, RTP5, UFM1, RPP25, HSPBP1, NLRX1, LIMD2, CDK2AP2, SLC16A3, BOLA2B, MPND, FAM174C, UQCR10, DTX2, XPOT, INO80D, TMEM222, SNX8, CORO7, TOR4A, ALG9, PAQR4, AURKAIP1, RUVBL2, ABI3, TCIRG1, HAGH, FBXW5, DDX49, NPDC1, AAMP, CCNI, GIT1, IGFL2, CD81, FHOD1, SMIM29, BRMS1, ACO2, PHF23, SLC29A4, EXOSC5, NAA10, LRRC9, NUDT1, ATG101, SERF2, FBXL17, GADD45GIP1, RNF115, TOLLIP, MT1E, ZDHHC17, MRPL23, ARX, CCDC61, TMEM151B, IPO5, CPTP, KIFC1, PPP4R3A, MYBL2, SAC3D1, TMEM102, DOK2, FERMT3, DHX40, PRKAA1, CDT1, FMC1, SEC63, HNRNPH1, GALE, PWP2, NT5C, TMEM208, MRPS34, MRPL28, FBXO25, TBC1D10B, SNAPC2, ANLN, FOXP2, TK1, CCDC28B, CORO1B, GET3, RRAS, MAP1LC3A, SDHAF1, TSEN34, IFI6, METTL25B, OPA1, PLOD3, LFNG, BSG, MRPS12, RHOC, ELMO3, SIRT7, PSKH1, RFXANK, ZNF672, PDCD4, POLR3K, LGALS1, MBNL1, PRDX5, LSM10, SLX9, PIAS2, IFITM3, PKN1, BAX, APEX2, C2orf69, IFT54, MPG, RPS6KA3, ACD, ASF1B, TMED1, ZNF296, SLC25A1, ZBTB10, MRPL41, CHCHD5, DCTPP1

Column: LSA-2022-01405_Supplementary_Data_1.xlsx-VP_vs_ART-GeneName
Genes (386): GPKOW, ICAM2, MTG2, ATP5F1D, UQCR10, ZNF653, ZNF296, RPL17, SDHAF2, TMEM222, DDX49, CPTP, UQCC3, PAOX, ZNF787, B4GALT2, SCAMP2, ISOC2, AGO3, ASF1B, PUF60, BOLA2B, ADORA2A, PARD6A, TSEN34, MAP1LC3A, SRSF6, NPDC1, MRPS12, BSG, GRK6, SYNGR2, TNFSF12, TPGS1, FAM234A, BORCS6, BST2, ANAPC11, PDCD4, PDLIM2, SNRNP25, SLC25A25, ZMYM2, KTN1, BAD, APEX2, AGPAT2, TSSC4, MCRS1, HRAS, CHCHD10, ACD, INO80D, SCYL2, MRPL41, NAGPA, ALG9, CD79B, OPA1, SH2D3C, LMAN2, SHISA5, TNFRSF8, CORO1A, SLC2A6, RRAS, CORO7, DDAH2, ESRRA, ADCK2, PPP1R2, SLC1A5, TMEM115, HDAC5, PTPN6, CALHM2, CBX8, MAPK12, TCEA1, JPT1, PFKL, SLC29A4, ROMO1, YY1, TCP1, TK1, MRPL54, COPE, SLC25A1, SAC3D1, CSDE1, RFXANK, ZBTB10, B3GALT4, ORAI1, MRPS34, NUP62, VPS54, LSM2, MRPL23, TOR2A, GADD45GIP1, SLC35B2, FAM89B, STK32C, CYBC1, LGALS1, CHLSN, TOPBP1, DCTPP1, DUSP23, KIAA1143, KIFC1, RPL26L1, RPP25L, ASPSCR1, R3HDM2, PDCD1, RBM25, KEAP1, PPP4R3A, MPST, XPOT, TRMT112, ZMAT5, EBNA1BP2, MT2A, ZFAND4, LYL1, SEMA6B, PYCR3, AIFM3, UQCC4, NTHL1, SIRT7, DNALI1, CMPK1, FMC1, ZDHHC12, TEX264, LFNG, TMEM208, NAA38, ARNT2, LY6E, THEM6, SERF1A, CDT1, SPHK1, SLC35C1, LMTK1, MAF1, MPG, TBC1D10B, TMEM151B, FBXL17, BATF, GIT1, PLOD3, IFITM2, RGS19, CCDC22, PLK1, PDS5A, AAMP, RPS6KA3, DYNC2I2, CORO1B, PRKAA1, ADAM8, FOXP2, DRAP1, PRADC1, GEMIN7, SLC38A10, SELPLG, NAA10, ZNF593, IFT54, CSK, NME3, H1-10, ECH1, IRF7, BAX, DTX2, SLC26A6, FERMT3, CCDC61, C2orf69, RHOC, MCRIP1, PHF23, AURKAIP1, TOLLIP, MRPL28, NT5C, COMTD1, MT-ATP8, CHMP1A, FRMD8, MDM4, FBXO25, LIMD2, MPND, RBM42, SREK1, ATF6B, ZNF451, CCDC24, R3HDM1, IFI6, NELFB, CYTH4, UFM1, SSBP4, PYCARD, COMT, SNAPC2, SDF4, IGFL2, SLC52A2, RNF115, RUVBL2, CNPPD1, CNOT6L, FHOD1, SEC63, SPATA2L, EMP3, ARX, TFEB, ARRDC1, UQCR11, EIF4EBP1, ETFB, RTP5, RNH1, FASTKD2, SPSB1, DCXR, ZDHHC17, POLR1G, HLA-F, SF3B1, MED14, DHX40, TMED1, SLC33A2, PSEN2, MT1E, DLK2, ISG15, SIGLEC1, HNRNPH1, DYRK1B, NUDT1, PRDX5, BBC3, RNF187, POLR3K, SDF2L1, PRPF40A, ALDH4A1, TADA3, TWF2, DOK2, RNF20, LRRC9, PWP2, GALE, TSPO, RENBP, IFITM3, TP73, EHD1, TMEM102, TCIRG1, PAQR4, KIAA2013, PUSL1, ZNF672, METTL25B, RTL8A, CYB561D2, CD81, SERF2, PEX16, NDUFB7, BRMS1, C11orf24, ICAM4, ABI3, PSMB9, PHETA1, SDHAF1, MVP, DAG1, AP5Z1, LONP2, KIF18B, UNC93B1, SNX8, PIAS2, DCAF15, LIN7C, PCNX1, ELMO3, PSKH1, RTL8C, CENPM, ITGAX, RAC2, PKMYT1, PPCDC, EXOSC5, NR4A1, WDR26, KCTD17, NCDN, LSM10, SSNA1, CYC1, MRPS11, RFX1, AMACR, NOL12, FARSA, HNRNPA1, FBXW5, CDK2AP2, PLXNB2, CTDSP1, ATG101, REEP4, TUBG1, FAM174C, CHCHD5, ACO2, SMIM29, MYBL2, PNPLA6, GET3, ACKR1, TOR4A, GHDC, USP47, SLC2A8, EVA1B, ZSWIM8, NLRX1, COX8A, WDR13, MBNL1, PPP1R12C, NUDT22, MT1X, TMEM120A, IPO5, SLC16A3, PKN1, TECR, ASL, SLX9, ELOB, RPP25, PFKP, PRKAR2A, CCNG1, HSPBP1, GSTP1, CCDC28B, HAGH, CCM2, S1PR4, ANLN, PGP, BANF1, POR, DLG1, BRAF, FAM76B, PPP1CA, CIMAP1B, TEDC1, CCNI
